Gene lists read by software from the paper's tables and supplementary files (Rummagene). Names were converted to human gene symbols, whatever the organism studied; row order is not kept.

Genes (26): ACSM3 AGBL5 ARAF AXL CCND3 CCNG2 CDK4 E2F3 FOXP1 GAPDH MAD2L2 MAP2K1 MCM2 MCM4 MCM5 MET MYT1 PCYOX1L PDRG1 PIK3R2 PLK1 PSMD5 RBBP4 SDHA SMAD4 UBC
Column: pgen.1002363.s008.xls-Sheet1-Unnamed_1
Caption: as per the manufacturer's instructions and normalized to U6. Primer sequences are listed in **Table S3**  Sequence of primers used for qRT-PCR.(XLS)  Click here for additional data file

Genes (52): ACSL1 ACSL4 ACSM3 AGBL5 ARAF AXL BCL2 BIRC5 CCND1 CCND3 CCNE2 CCNG2 CD44 CDK4 CDK6 DLL1 E2F3 EFNB1 FOXP1 HNF4A JAG1 LDHA LEF1 MAD2L2 MAGEA12 MAGEA2 MAGEA3 MAGEA6 MCM2 MCM4 MCM5 MET MTA2 MYB MYC MYCN MYT1 NOTCH1 NOTCH2 PCYOX1L PDRG1 PIK3R2 PLK1 PSMD5 RBBP4 RRAS SIRT1 SMAD4 TPD52 VCL WNT1 YY1
Column: pgen.1002363.s007.xls-Exp_Valid_miR-34a_targets-Unnamed_1
Caption: To determine the specificity of the pull-down, we generated a random list (**Table S2**)  Experimental validation of miR-34a target genes.(XLS)  Click here for additional data file

Genes (21): ACSM3 AGBL5 ARAF AXL CCND3 CCNG2 CDK4 FOXP1 MAD2L2 MAP2K1 MCM2 MCM4 MCM5 MET MYT1 PCYOX1L PDRG1 PLK1 PSMD5 RBBP4 SMAD4
Column: pgen.1002363.s009.xls-Sheet1-Table_S4_Sequence_of_primers_used_for_cloning_3_UTR_of_miR-34a_target_genes
Caption: Sequence of primers used for cloning 3′UTRs for miR-34a target genes are listed in **Table S4**  Sequence of primers used for cloning 3′UTR of miR-34a target genes.(XLS)  Click here for additional data file

Genes (2275): AAGAB AAK1 ABCA3 ABCA5 ABCA7 ABCC3 ABCC6 ABCD1 ABCF1 ABHD14A ABHD16A ABHD4 ABI2 ABRAXAS2 ABTB2 ACAA2 ACADVL ACCS ACD ACER3 ACOX1 ACOX3 ACOXL ACP6 ACSF2 ACSL4 ACSM3 ACSS2 ACTMAP ACTR8 ADAM10 ADAM15 ADAM19 ADAMTS17 ADARB1 ADCY7 ADGRE2 ADI1 ADISSP ADK ADO ADSS1 AGBL5 AGFG2 AGO3 AGPAT1 AGPAT2 AGTRAP AIMP2 AIP AK1 AK3 AK9 AKAP19 AKNA AKR1A1 AKT1S1 ALAS2 ALDH3A2 ALDH6A1 ALG1 ALG13 ALG3 ALKBH5 AMZ2 ANGEL2 ANKLE1 ANKMY1 ANKRD13D ANKRD29 ANO10 ANP32A ANXA11 AP1B1 AP1G2 AP1M1 AP2S1 AP3M1 AP3S2 AP5Z1 APEH APEX2 APH1A APOO APPL1 ARAF ARC AREG ARF3 ARF5 ARFGAP3 ARFGEF2 ARG2 ARGLU1 ARHGAP1 ARHGAP26 ARHGAP29 ARHGAP32 ARHGAP33 ARHGAP42 ARHGDIB ARHGEF17 ARHGEF28 ARHGEF5 ARHGEF6 ARHGEF9 ARID4A ARL15 ARL17A ARL6 ARL6IP5 ARMC8 ARMCX3 ARPC4 ARPP19 ARRB1 ARSG ARSJ ARTN ARV1 AS3MT ASAP1 ASAP3 ASB1 ASB9 ASH1L ASIC1 ASPHD2 ASPM ASS1 ASTN2 ASXL1 ATE1 ATF5 ATF7 ATF7IP ATG2A ATG4B ATG4D ATG7 ATG9A ATL1 ATN1 ATOSB ATP1B3 ATP2B4 ATP2C2 ATP5F1D ATP5IF1 ATP6V0A2 ATP6V1D ATP7A ATPAF1 ATRIP ATRN ATXN2L ATXN7L1 ATXN7L2 AURKB AXL B3GALNT1 B3GNT4 B3GNT5 B4GALT1 B4GALT3 B9D1 BABAM1 BABAM2 BACE1 BACE2 BAD BAZ2A BBIP1 BBLN BBS1 BBS12 BBS4 BBS9 BCAM BCAN BCAS4 BCKDK BCL2L1 BCL2L11 BCL2L13 BCL7B BCL9 BCORL1 BDH1 BEGAIN BHLHE41 BICDL1 BICRA BIN1 BLOC1S1 BLOC1S3 BLZF1 BMAL2 BMP1 BMP2K BMP7 BMP8B BOD1L1 BRAF BRD10 BRD4 BRPF3 BSCL2 BTBD19 BTG2 C10orf88 C11orf68 C17orf100 C18orf21 C18orf54 C1QL1 C1QTNF6 C1orf159 C1orf198 C1orf210 C1orf56 C1orf74 C20orf96 C22orf23 C2CD2 C2CD2L C2orf15 C3orf38 C5orf22 C6orf136 C6orf89 C8orf58 C9orf72 CA12 CABLES1 CABLES2 CACNA1A CACNA2D4 CACNB3 CALB2 CALCOCO2 CALHM2 CAMK1 CAMK2D CAMKMT CAMTA2 CAND2 CAP1 CAPN12 CAPN3 CAPN5 CARMIL2 CARS1 CASKIN2 CASP2 CASP6 CASP9 CAT CAVIN1 CBFA2T3 CBLC CBR3 CBX5 CC2D1A CCAR1 CCDC163 CCDC167 CCDC50 CCDC85B CCDC85C CCDC92 CCDC97 CCN1 CCND1 CCND3 CCNE2 CCNG2 CCNI CCNJL CCNK CCNP CCPG1 CCSER2 CD151 CD320 CD40 CDA CDAN1 CDC23 CDC37 CDC42EP1 CDC42SE1 CDC42SE2 CDCA8 CDH24 CDIP1 CDK12 CDK16 CDK18 CDK20 CDK3 CDK4 CDK6 CDKN1C CDKN2A CDON CDPF1 CDYL CELF5 CELSR3 CENPI CENPL CEP290 CEP68 CEP83 CERS5 CERS6 CFAP157 CFAP251 CFAP298 CFAP410 CFAP418 CFAP92 CFL1 CGGBP1 CGN CHCHD10 CHCHD5 CHD1 CHKA CHML CHMP1B CHMP2A CHRAC1 CHRNB4 CHST11 CHST12 CHST13 CHST4 CHST6 CHTF8 CIB2 CIBAR1 CIC CIDEC CIRBP CISH CITED1 CITED2 CIZ1 CLEC11A CLIC4 CLN3 CLN6 CLPTM1 CMIP CNFN CNIH1 CNIH4 CNKSR3 CNNM3 CNOT9 CNPPD1 CNTNAP3 CNTNAP3B COA1 COA7 COBLL1 COG1 COG2 COG5 COG7 COL12A1 COL6A1 COMMD1 COMMD9 COMTD1 COPS7A COPS7B COQ8B COQ9 CORIN CORO2A CORO2B CORO6 CPA4 CPLX1 CPPED1 CPSF6 CRAT CRBN CREB1 CREB3 CREB3L2 CRELD1 CREM CRIPT CRISPLD2 CRLF1 CRNKL1 CRTAP CRTC1 CRTC2 CRYL1 CSE1L CSMD2 CSNK1G1 CSNK2A2 CSRP1 CST3 CSTB CSTF3 CTBS CTDSP1 CTDSP2 CTDSPL CTRL CTSB CTSD CTSH CTTNBP2NL CUEDC1 CUL7 CUX1 CWC15 CWF19L1 CXCL16 CXCL2 CXCL8 CXorf38 CYB561 CYB561A3 CYB561D2 CYB5B CYB5R2 CYB5R3 CYBB CYBRD1 CYFIP1 CYP20A1 CYP4F3 CYREN CYSRT1 CYTH1 DAB2 DAGLB DAND5 DAP DAXX DAZAP2 DBF4B DBN1 DBNDD1 DCAF15 DCAF16 DCAF4 DCAF5 DCAKD DCP1B DCTN4 DCTN5 DDA1 DDAH2 DDX10 DDX11 DDX60L DECR2 DEDD DEDD2 DENND10 DENND1A DENND2B DENND6A DEPP1 DERL1 DESI1 DFFA DGAT1 DGKA DGKE DGKZ DGLUCY DHCR7 DHDDS DHDH DHRS12 DHRS13 DHRSX DHX40 DHX57 DIAPH1 DIAPH2 DIPK2A DIS3L2 DISP1 DISP2 DLD DLG1 DLL1 DMAC2 DMAC2L DMKN DMPK DMRT1 DMWD DNAAF4 DNAJB12 DNAJC15 DNAJC21 DNAJC4 DNAL1 DNAL4 DNER DNM1 DNM1L DNM2 DOK3 DOK7 DOLPP1 DORIP1 DPAGT1 DPM2 DPP3 DPYSL4 DRC4 DRC8 DTNA DTNB DUOX1 DUSP10 DUSP18 DUSP3 DUSP4 DUSP7 DUSP8 DXO DYNC1I2 E2F2 E2F3 E2F5 ECH1 ECM1 ECPAS EDC3 EDEM2 EEF2KMT EEIG1 EFCAB14 EFCC1 EFHD2 EFNA5 EFNB1 EFTUD2 EGFR EIF2AK1 EIF2AK4 EIF2S2 EIF3G EIF4E2 EIF4E3 EIF4EBP1 EIF4EBP2 EIF5A2 ELAPOR1 ELAVL1 ELK1 ELK3 ELL2 ELMOD1 ELP5 EMC1 EME1 EME2 EMILIN2 EMILIN3 EMP2 EMSY ENKD1 ENO2 ENPP1 EPAS1 EPB41L1 EPB41L4A EPHA4 EPHB2 EPHB6 EPM2AIP1 EPN3 EPOR EPS15L1 ERAL1 ERCC1 ERCC4 ERGIC1 ERI1 ERICH1 ERLIN1 ERP44 ESAM ESD ESPN ETFDH ETHE1 ETNK1 ETV6 EVI5L EVL EWSR1 EXD2 EXOSC10 EXOSC6 EZH1 F12 F8 FAAP20 FABP5 FADS3 FAF2 FAH FAM111B FAM120A FAM120AOS FAM120C FAM124A FAM167A FAM174A FAM204A FAM209B FAM222A FAM222B FAM24B FAM32A FAM3A FAM53B FAM76A FAM76B FAM81A FAM86B1 FANCA FAR2 FARP1 FARP2 FASN FASTK FASTKD2 FBH1 FBRSL1 FBXL12 FBXL2 FBXL6 FBXO10 FBXO27 FBXO32 FBXO42 FBXO44 FBXO46 FBXO6 FBXW4 FCER1G FCGBP FCHO1 FCMR FCSK FECH FEM1A FERMT1 FERMT2 FES FEZ1 FGD3 FGD6 FGF18 FGF9 FGFBP1 FGFR1 FGFR2 FGFR4 FGFRL1 FHIT FHL1 FKBP1A FKBP1B FKBP3 FKBP8 FLOT1 FLOT2 FMNL1 FMNL2 FNDC3B FNDC4 FNIP1 FOLR1 FOSL1 FOXJ2 FOXN2 FOXN3 FOXP1 FOXP2 FOXP4 FOXRED2 FRMD4A FRMPD1 FRS3 FSAF1 FSCN1 FSTL3 FTSJ1 FUT1 FUT2 FUT3 FXYD1 FYRD1 FZR1 G6PD GABBR1 GAD1 GALNT17 GALNT5 GALT GAREM2 GARRE1 GART GASK1A GATA3 GATAD2B GATD3 GCFC2 GCNT3 GCOM1 GDA GDAP2 GDE1 GDF11 GDF15 GDPD5 GET3 GGA2 GGA3 GGCX GGH GHDC GID4 GINM1 GINS1 GINS3 GK5 GLCE GLI4 GLIS2 GLMP GLS GM2A GMEB1 GMIP GMNN GNA11 GNAI2 GNAS GNG12 GNG4 GOLGA2 GOLGA7 GON4L GORASP2 GOSR1 GOSR2 GOT2 GPALPP1 GPATCH2 GPATCH2L GPATCH4 GPC1 GPC3 GPHN GPN2 GPR137C GPR143 GPR158 GPR19 GPR3 GPRASP3 GPRC5C GPS1 GPSM1 GRHPR GRINA GRK4 GRK6 GRN GRPEL2 GSTK1 GSTM1 GSTT2 GTF2E2 GTF2F1 GTF2H1 GTF2I GTF2IRD2 GTF3C2 GUF1 GYS1 H4C3 H6PD HACE1 HASPIN HCST HDAC1 HDAC7 HDAC8 HEATR1 HEBP1 HECTD2 HECTD3 HELQ HERC6 HES2 HGH1 HGS HID1 HIPK2 HK1 HLA-DMA HMG20B HMGCL HMGCS1 HMGN4 HMMR HNF4A HNRNPDL HNRNPL HOXA13 HOXA4 HOXB13 HOXB8 HOXC9 HPCAL1 HPS1 HPSE HRG HROB HS1BP3 HS2ST1 HSD11B2 HSD17B10 HSPA1A HTR7 HUS1B HUWE1 HYAL3 HYCC1 HYCC2 HYKK ICA1 ICA1L ICAM3 IDH3A IFI27L1 IFI35 IFIT5 IFNAR1 IFNAR2 IFRD2 IFT122 IFT56 IFT57 IGBP1 IGDCC4 IGF2BP3 IGFBP2 IGSF9 IKBKE IKZF5 IL17RC IL17RE IL18BP IL1RN IL22RA1 IL6R IL9R IMPDH1 INF2 ING3 INPP4A INPP5J INPP5K INSIG1 INSR INTS3 INTS7 INTS9 IP6K2 IPO8 IQGAP1 IQGAP3 IQSEC2 IRAK2 IRAK4 IRF2BP1 IRX3 ITGB5 ITSN2 JADE2 JAK2 JAK3 JCAD JMJD1C JMJD4 JOSD2 JPT1 KCNAB2 KCNC3 KCNC4 KCND3 KCNE2 KCNK6 KCNQ1 KCTD21 KCTD7 KDELR1 KDM4C KDM6A KDSR KHDC1 KHK KIAA0513 KIAA1958 KIF12 KIF3C KIN KLC2 KLF12 KLF4 KLF7 KLHDC3 KLHDC8B KLHL17 KLHL18 KLHL23 KLHL29 KLHL7 KLRC3 KLRK1 KMT2A KNSTRN KRABD4 KRI1 KRT15 KRT222 KRT32 KRT80 KRTDAP KSR1 KXD1 L3HYPDH LAD1 LAMB3 LAMC3 LAMP1 LAMP3 LARGE2 LARP4 LCN2 LCORL LDAH LDHD LEKR1 LGALS3 LGALS8 LGALSL LGR4 LHPP LHX2 LIAT1 LIMA1 LIMCH1 LIME1 LIN37 LIN9 LINS1 LIPT1 LITAF LLGL2 LLPH LMAN2L LMBR1L LMF1 LMF2 LMNA LMNTD2 LNPEP LNX1 LOXL1 LOXL2 LOXL3 LPAR1 LPCAT3 LPP LRCH3 LRMDA LRP3 LRP8 LRPPRC LRRC23 LRRC40 LRRC41 LRRC46 LRRC8A LRRC8E LRSAM1 LRTOMT LSM12 LSM2 LSR LTAP1 LTB4R LTBP2 LTBP3 LTBR LY6E LY6G5C LYPD3 LYPD6 LYPLA1 LYPLAL1 LYSMD2 LYST LZTFL1 LZTS2 M1AP MACF1 MAD2L2 MAF1 MAGEB2 MAGED1 MAGI1 MAGT1 MALSU1 MAMLD1 MAN2A2 MAN2B1 MANEA MAOA MAP1A MAP2K1 MAP2K2 MAP2K3 MAP2K7 MAP3K11 MAP3K14 MAP3K3 MAP4 MAPK1 MAPK13 MAPK1IP1L MAPKAP1 MAPKAPK3 MAPRE2 MAPRE3 MAPT MARCHF3 MARCHF8 MARK1 MAST4 MB MBD3 MBD5 MBLAC1 MBLAC2 MBNL1 MBOAT7 MCFD2 MCM5 MCPH1 MCRIP1 MCRIP2 MCTP2 MCTS1 MDH2 MDM4 MEAK7 MECP2 MECR MED14 MED16 MED21 MED22 MED25 MED28 MED31 MED8 MEF2D MELTF MESD MET METAP1 METTL1 METTL23 METTL25 METTL26 METTL27 MEX3C MFAP2 MFAP3 MFF MFNG MGAT4A MGAT4B MGAT5B MGLL MICALL1 MID2 MIEF1 MIER2 MIF4GD MIMS1 MINDY4 MISP MLF2 MLLT3 MLPH MLST8 MLXIP MMAB MMGT1 MMP15 MMS19 MNT MOAP1 MOB1B MOB3A MOB3B MOB4 MOCS1 MOGS MON1B MORN4 MOV10 MPC1 MPHOSPH6 MPI MPND MPP1 MPP2 MPP3 MPP7 MPV17L2 MPZL2 MRM3 MRPL10 MRPL2 MRPL34 MRPS15 MRPS2 MRPS25 MRPS30 MRS2 MRTFA MSH3 MST1R MSX2 MT1F MTA2 MTA3 MTAP MTARC2 MTDH MTERF4 MTFR1L MTHFD2L MTHFSD MTMR10 MTMR12 MTMR9 MTO1 MUC1 MUSTN1 MVD MXI1 MXRA7 MYADM MYB MYBBP1A MYBL2 MYCBP MYH9 MYL9 MYLK MYO19 MYO1C MYO1D MYO5A MYPOP MYRF MYT1 N4BP1 NAA60 NAAA NADK NAGPA NAGS NAIP NAMPT NANP NAP1L5 NAPA NAPEPLD NAPG NARF NAT16 NAV1 NAV3 NAXE NBR1 NCAPD2 NCAPH NCBP3 NCDN NCEH1 NCOA1 NDC1 NDFIP1 NDUFAF6 NDUFC1 NDUFV3 NECAP2 NECTIN1 NECTIN2 NEK1 NEMF NENF NEO1 NEU1 NF1 NFATC2 NFIX NFRKB NFX1 NFYC NHERF1 NHERF2 NHLRC2 NHSL3 NICN1 NINJ1 NIPSNAP1 NIPSNAP3A NKAPD1 NKD2 NKIRAS2 NKTR NLE1 NLGN2 NLGN3 NLRC5 NLRP11 NLRX1 NME4 NMRAL1 NOL10 NOL3 NOS3 NOTCH1 NOTCH2 NOTCH3 NOTUM NPHP3 NPNT NPRL3 NPTXR NPW NR1D2 NR2F2 NR4A2 NR5A2 NRBP2 NRGN NSG1 NT5M NTNG2 NTPCR NUB1 NUCB1 NUDT12 NUDT22 NUDT3 NUFIP1 NUP155 NUP210 NUP214 NUP43 NUTF2 NXPH4 NXT2 NYAP1 OAF OAS3 OAZ3 ODR4 OGFOD2 OGFRL1 OPA3 OPN3 ORAI1 ORAI3 ORMDL2 ORMDL3 OSBPL10 OSBPL1A OSBPL7 OSGEPL1 OSGIN1 PABIR1 PABIR2 PABPC1L PACC1 PACS1 PACS2 PADI2 PAFAH1B3 PAK4 PALLD PAQR4 PAQR5 PAQR7 PARD3 PARP16 PARP6 PARVA PATL1 PAX8 PAX9 PAXBP1 PBX1 PBX4 PCBD1 PCBP4 PCGF2 PCGF5 PCIF1 PCLO PCOLCE2 PCSK7 PCYOX1 PCYOX1L PDCD4 PDE4B PDE5A PDE7A PDK2 PDLIM1 PDLIM2 PDLIM7 PDRG1 PDS5A PDXK PEA15 PEAR1 PEF1 PEG10 PELI3 PER2 PERP PEX11G PEX19 PFDN1 PGAP4 PGM2L1 PHACTR4 PHC2 PHF19 PHF21A PHF6 PHF7 PHKA2 PI4KB PIGB PIGL PIGM PIGQ PIGT PIK3CA PIMREG PIN4 PIP4P2 PIP5K1A PITPNC1 PITPNM2 PITPNM3 PKIA PKLR PKMYT1 PKN3 PKNOX1 PKP4 PLA2G10 PLA2G12A PLA2G15 PLA2G6 PLAGL1 PLAUR PLCD3 PLCE1 PLCG1 PLD2 PLEKHA1 PLEKHA5 PLEKHF1 PLEKHG5 PLEKHG6 PLEKHH3 PLEKHO2 PLK1 PLOD1 PLOD3 PLPBP PLPP5 PLPPR2 PLSCR3 PLXNB1 PMEPA1 PNPLA4 PNPLA8 POC5 POFUT3 POFUT4 POGZ POLM POLR1F POLR2A POLR2F POM121 POMT2 POMZP3 PON2 POPDC1 PORCN POU2F1 POU6F1 PPA2 PPARG PPDPF PPFIA1 PPFIBP1 PPIP5K1 PPM1A PPM1M PPME1 PPP1R10 PPP1R11 PPP1R12B PPP1R12C PPP1R13L PPP1R18 PPP1R1C PPP1R37 PPP1R3E PPP2R3A PPP2R5B PPP2R5C PPP3R1 PRADC1 PRAF2 PRDM11 PREB PRELID1 PRELID3A PREX1 PRIMA1 PRKACA PRKAR2B PRKCA PRKCH PRKCQ PRKD2 PRKDC PRMT3 PRODH2 PRORP PROSER1 PRPF38B PRPS1 PRR11 PRR22 PRR3 PRRT1 PRSS1 PRSS2 PRSS3 PRSS8 PSD4 PSMD5 PSMD7 PSMD9 PSME1 PSME3 PSRC1 PTCD3 PTCH1 PTGER2 PTK2 PTK6 PTMS PTP4A1 PTP4A2 PTP4A3 PTPN18 PTPN21 PTPRB PTPRG PTPRH PTPRM PTPRN2 PTPRU PURB PWP2 PXDC1 PXK PYGB PYGO2 QDPR QRSL1 R3HDM1 R3HDM4 RAB11FIP2 RAB14 RAB17 RAB1B RAB22A RAB25 RAB36 RAB40C RAB43 RABEPK RABGGTA RABIF RAC2 RAD23B RAD50 RAD9A RAE1 RALGDS RAMAC RANBP10 RANBP3 RANBP9 RAP1GAP RAP1GDS1 RAPGEFL1 RARA RASA2 RASA4 RASSF7 RBBP4 RBM23 RBM38 RBM45 RBMS2 RBPMS RBPMS2 RBSN RC3H2 RCN1 RDH11 RDH13 RDH5 RECK REEP3 REEP6 REM2 REPS1 REPS2 RERE REX1BD RFFL RFNG RFX1 RFX2 RGCC RGMB RHBDD2 RHBDF1 RHBG RHOC RHOF RHOG RHOU RHPN1 RIF1 RIGI RILP RIN1 RIN3 RIPOR1 RLF RLIG1 RNASEH1 RNASEH2C RNASEL RNF10 RNF114 RNF123 RNF130 RNF144A RNF144B RNF145 RNF181 RNF182 RNF187 RNF208 RNF216 RNF25 RNF38 RNF44 RNFT1 RNGTT ROGDI RPAP1 RPAP2 RPGRIP1L RPP30 RPRD1A RPUSD1 RPUSD3 RRAGC RRAGD RRAS RRP1B RRP36 RRP8 RSF1 RSPH3 RSRP1 RTCA RTF2 RTL10 RTL8A RTL8C RTN4RL1 RTTN RUBCN RUFY1 RUNDC3B RUNX1 RUNX3 RUSF1 RWDD2B RXRA RXYLT1 RYBP S100A11 S100A3 S100P S1PR2 SAC3D1 SAFB2 SAMD10 SAMD4A SAP130 SAP30BP SAYSD1 SCAF4 SCAI SCAMP2 SCAMP4 SCARB1 SCD SCD5 SCFD2 SCLT1 SCMH1 SCN1B SCNN1A SDAD1 SDR39U1 SEC14L2 SEC16A SEC31A SEC61A1 SEC61A2 SEC63 SEL1L3 SELENOM SELENON SEMA3F SEMA3G SEMA4B SEMA4C SEMA4D SEMA4F SEMA4G SENP1 SEPTIN1 SEPTIN3 SEPTIN6 SERINC2 SERPINA1 SERPINA5 SERPINB1 SERPINB5 SERPINH1 SESN2 SETD9 SETDB2 SEZ6L2 SF3A2 SFR1 SFT2D1 SFXN2 SFXN3 SFXN5 SGCB SGK3 SGPL1 SGPP1 SGPP2 SGSM2 SGTA SH2D2A SH3BGRL SH3BGRL2 SH3BP2 SH3GL1 SH3PXD2A SH3RF2 SHANK2 SHARPIN SHFL SHISA4 SHKBP1 SHLD2 SHMT1 SHMT2 SIAE SIDT2 SIGIRR SIK2 SIM2 SINHCAF SIRPA SIRT1 SIRT2 SIRT5 SIRT6 SIX2 SIX3 SIX5 SKA1 SKI SLC12A9 SLC16A5 SLC17A5 SLC1A1 SLC25A1 SLC25A13 SLC25A19 SLC25A20 SLC25A22 SLC25A35 SLC25A39 SLC25A44 SLC25A51 SLC26A6 SLC27A2 SLC27A4 SLC29A1 SLC29A3 SLC29A4 SLC2A11 SLC2A4RG SLC2A8 SLC30A3 SLC35A2 SLC35A4 SLC35B3 SLC35C1 SLC35E4 SLC35F6 SLC35G1 SLC35G2 SLC37A3 SLC37A4 SLC38A12 SLC38A7 SLC39A13 SLC39A8 SLC39A9 SLC3A2 SLC44A1 SLC44A2 SLC44A5 SLC45A3 SLC46A1 SLC48A1 SLC4A11 SLC5A2 SLC66A3 SLC67A1 SLC6A17 SLC7A8 SLC8B1 SLC9A1 SLC9D1 SLCO4A1 SLN SLPI SLX4 SMAD4 SMAD7 SMAP1 SMARCA1 SMARCC1 SMARCC2 SMG9 SMIM20 SMIM29 SMIM7 SMOX SMPD1 SMTNL2 SMYD5 SNAI1 SNAPC2 SNAPC5 SNCG SNED1 SNRPA SNX17 SNX25 SNX9 SOCS2 SOCS4 SOCS7 SORBS3 SOX4 SOX7 SP1 SP2 SPATA33 SPATA7 SPC25 SPEG SPINT1 SPIRE2 SPRYD4 SPRYD7 SPSB3 SRC SREBF2 SRGAP1 SRM SRPRA SRR SRRD SRSF11 SSBP3 ST3GAL2 ST6GAL1 ST6GALNAC4 ST7 STARD8 STAT3 STEAP3 STIM1 STING1 STK32C STK38L STK4 STMP1 STN1 STOM STRADA STRN3 STX17 STX18 STX1A STX5 STYXL1 SUCLG1 SUN1 SUPT7L SURF2 SURF4 SUSD2 SUSD3 SWI5 SWT1 SYN2 SYNC SYNGR1 SYNGR4 SYNJ2 SYNPO SYPL1 SYT1 SYT15 SYVN1 SZRD1 SZT2 TAB1 TAB2 TACSTD2 TAF12 TAF1C TAF3 TAF5 TAF9 TAF9B TAGLN TAGLN2 TANC2 TAPBP TATDN3 TAX1BP3 TBC1D10A TBC1D13 TBC1D17 TBC1D19 TBC1D2 TBC1D22A TBC1D25 TBC1D30 TBC1D31 TBCD TBCK TBL1XR1 TBX19 TCF7L1 TCIRG1 TCTA TCTN1 TEAD1 TEAD2 TEAD3 TERT TESK1 TESK2 TEX261 TEX264 TFAP2A TFCP2 TFCP2L1 TFDP2 TFE3 TFEB TFG TFIP11 TFPI TGFA TGFB1 TGFB1I1 TGFB2 TGFB3 TGIF2 TGM2 TGOLN2 THAP2 THEM4 THEM6 THOC6 THRA THSD4 TIAM2 TICAM2 TIGD6 TIGD7 TIMP1 TINF2 TIRAP TJP2 TK1 TK2 TKT TLE2 TLN1 TLN2 TM9SF3 TM9SF4 TMBIM1 TMC8 TMCC1 TMED1 TMED4 TMED6 TMED8 TMEM106C TMEM109 TMEM131L TMEM134 TMEM140 TMEM141 TMEM161A TMEM164 TMEM179B TMEM201 TMEM205 TMEM243 TMEM25 TMEM33 TMEM37 TMEM59L TMEM63B TMEM79 TMEM80 TMEM86B TMEM92 TMF1 TMLHE TMT1B TMTC3 TMUB1 TMUB2 TNFAIP1 TNFAIP2 TNFRSF25 TNK1 TNS2 TNS4 TOB1 TOB2 TOLLIP TOM1 TOM1L2 TOR1A TOR1AIP1 TOX2 TOX4 TP53 TP53I11 TP53I13 TP53INP2 TP73 TPCN2 TPD52 TPD52L1 TPM4 TPP1 TPR TRAF7 TRAM2 TRAPPC1 TRAPPC13 TRAPPC14 TRAPPC9 TRERF1 TREX1 TRIB3 TRIM14 TRIM2 TRIM21 TRIM32 TRIM35 TRIM38 TRIM45 TRIM59 TRIM62 TRIM68 TRIM7 TRIM73 TRIP11 TRIT1 TRMT61A TROAP TRPC3 TRPC4AP TRPM4 TSACC TSC2 TSEN15 TSFM TSGA10 TSKU TSLIG2 TSPAN1 TSPAN12 TSPAN14 TSPAN18 TSPAN4 TSR2 TTC19 TTC38 TTC7B TTC9 TTLL1 TTPAL TUBGCP3 TUFT1 TUG1 TUT7 TXNL4B TYRO3 TYW5 UBAC2 UBALD2 UBE2E1 UBE2E3 UBE2I UBE2J1 UBE2K UBE2Q1 UBE2S UBE2W UBIAD1 UBL7 UBOX5 UBR1 UBR5 UBR7 UBTD1 UBXN2B UCP2 UGT8 UHRF2 ULBP2 UQCC6 UROD UROS USH1C USP20 USP27X USP3 USP30 USP33 USP36 USP38 UTS2 VAMP2 VAMP3 VAPA VASN VAT1 VAV2 VCF1 VCL VCP VDR VEGFB VEGFD VGLL4 VHL VIPR1 VPS26B VPS26C VPS35 VPS37A VPS37B VPS37D VPS4A VPS52 VPS54 VPS72 VPS8 VSIR VSNL1 VTI1B VWA1 WARS1 WBP1 WDR27 WDR31 WDR62 WDR73 WDR83OS WDTC1 WHAMM WIPF3 WIPI1 WIPI2 WIZ WLS WNK2 WWC3 XBP1 XPO4 XPO5 XRCC1 XRN1 XYLT1 YAF2 YKT6 YPEL1 YPEL3 YY1 YY1AP1 ZBTB25 ZBTB4 ZBTB46 ZBTB48 ZC3H14 ZC3H3 ZC3H6 ZC3H7A ZC3H7B ZC3HAV1 ZCCHC17 ZDHHC12 ZDHHC16 ZDHHC18 ZDHHC2 ZDHHC21 ZDHHC24 ZDHHC3 ZDHHC4 ZDHHC6 ZDHHC8 ZEB1 ZER1 ZFAND3 ZFP36L1 ZFP41 ZFPL1 ZFX ZFYVE1 ZHX2 ZIC5 ZMIZ2 ZMYM3 ZMYND11 ZNF107 ZNF124 ZNF133 ZNF148 ZNF16 ZNF189 ZNF211 ZNF213 ZNF222 ZNF226 ZNF230 ZNF273 ZNF282 ZNF296 ZNF3 ZNF319 ZNF33A ZNF35 ZNF358 ZNF385C ZNF397 ZNF398 ZNF408 ZNF414 ZNF419 ZNF467 ZNF496 ZNF513 ZNF519 ZNF524 ZNF575 ZNF576 ZNF580 ZNF581 ZNF585A ZNF592 ZNF618 ZNF689 ZNF692 ZNF703 ZNF706 ZNF707 ZNF746 ZNF76 ZNF764 ZNF768 ZNF775 ZNF776 ZNF780A ZNF789 ZNF81 ZNFX1 ZNRF1 ZSCAN22 ZSCAN5A ZSWIM1 ZWILCH ZYX
Column: pgen.1002363.s006.xls-HCT116_fold_enrichment-Unnamed_2
Caption: by Bi-miR-34a in duplicate experiments from K562 (p53 deficient) and HCT116 cells (p53 proficient) (**Table S1**)  Genes enriched in Bi-miR-34a pull-downs or down-regulated by miR-34a over-expression in HCT116 and K562 cells.(XLS)  Click here for additional data file

Genes (1975): AAGAB AAK1 AARS1 ABHD12 ABHD2 ABL1 ABR ABRACL ABRAXAS2 ACD ACSL3 ACSL4 ACTR1A ACVR1B ADAM15 ADAM22 ADGRL1 ADI1 ADIPOR2 ADISSP ADK ADO AFDN AFF1 AGFG1 AGO2 AGTPBP1 AIP AK2 AKAP1 ALAD ALDH5A1 ALDH6A1 ALG10B ALS2 AMPD3 ANAPC5 ANAPC7 ANG ANK3 ANKFY1 ANKHD1 ANKLE1 ANKRD10 ANKRD11 ANKRD18A ANKRD46 ANKRD50 ANKRD9 ANO4 ANP32A ANP32B ANXA5 AP1M1 AP1S2 AP2S1 AP3M2 AP4B1 AP5M1 APEX2 APH1A APP APPL1 ARAF AREG ARF1 ARF6 ARGLU1 ARHGAP1 ARHGAP11A ARHGAP21 ARHGAP26 ARHGAP32 ARHGAP35 ARHGEF19 ARHGEF26 ARHGEF5 ARID1A ARID1B ARID2 ARL3 ARL4C ARL6IP6 ARL8B ARMC8 ARPP19 ASAH1 ASAP1 ASF1B ASH1L ASNS ASPM ASRGL1 ASXL1 ATAD2 ATAD5 ATF1 ATF4 ATF7 ATG13 ATG4B ATG9A ATL3 ATMIN ATN1 ATP13A3 ATP1B1 ATP1B3 ATP2B1 ATP8B1 ATPAF1 ATXN7 AUNIP AURKB AXL AZIN1 B3GALNT1 B3GLCT B4GALT2 B4GALT3 BABAM1 BAG5 BARD1 BAZ1B BAZ2A BBIP1 BBX BCCIP BCL2L12 BCL7B BCL9L BCOR BCORL1 BEND3 BIRC5 BIVM BLM BLTP3A BMP2K BMP8B BMPR1A BPNT2 BRCA1 BRCA2 BRD3 BRI3BP BRIP1 BROX BRWD1 C14orf93 C18orf54 C1GALT1 C1orf146 C1orf159 C1orf174 C1orf198 C1orf74 C2CD2 C2CD5 C2orf68 C2orf69 C3orf38 C4orf46 C5orf34 C6orf89 C7orf25 C8orf58 C9orf57 CABLES2 CACHD1 CACNA2D4 CACNB2 CADM2 CALCOCO2 CALML4 CALU CAMK2N1 CAMK4 CAMKMT CAMLG CAMTA1 CAND1 CANT1 CAP1 CAPZA2 CARHSP1 CASK CASKIN2 CASP2 CASP6 CASP8AP2 CAV1 CAVIN1 CBFA2T3 CBX2 CBX3 CCDC14 CCDC150 CCDC50 CCDC77 CCDC88A CCNA2 CCNB1 CCNB1IP1 CCNB2 CCND3 CCNE2 CCNF CCNL1 CCSAP CCT5 CD151 CD24 CD320 CD47 CD58 CD59 CDC14B CDC23 CDC25A CDC25C CDC42EP1 CDC42SE2 CDC50A CDC6 CDC7 CDC73 CDCA2 CDCA4 CDCA5 CDCA7 CDCA8 CDIPT CDK1 CDK13 CDK16 CDK2 CDK4 CDK6 CDKAL1 CDKN1B CDKN2A CDKN2AIP CDKN2C CDKN3 CDON CDS2 CDT1 CEBPG CENPA CENPB CENPE CENPF CENPI CENPK CENPL CENPM CENPN CENPO CENPQ CENPU CENPW CEP152 CEP170B CEP295 CEP41 CEP44 CEP55 CEP68 CEP78 CEPT1 CERS5 CERS6 CFHR2 CGGBP1 CHAF1A CHAF1B CHD1 CHD2 CHD6 CHD7 CHEK1 CHML CHMP7 CHPF CHPT1 CHRAC1 CHRNA5 CHST12 CHSY1 CIB2 CIP2A CIT CIZ1 CKAP2 CKAP2L CKAP4 CLCF1 CLIC4 CLK1 CLN6 CLSPN CLVS1 CMIP CMTM4 CNIH4 CNNM3 CNOT4 CNOT6 CNOT6L CNOT9 CNPY3 COL12A1 COLGALT1 COMMD10 COMMD4 COPS3 COPS7B COPZ1 COQ2 CORO1C COX20 CPA4 CPAP CPEB2 CPLX1 CPSF4 CPSF6 CRB3 CREB1 CREB3L2 CREBBP CREBZF CREG1 CRTAP CRTC2 CRTC3 CSF1 CSNK2A2 CSPG5 CSRP1 CSRP2 CSTB CSTF3 CTCF CTDSP1 CTDSP2 CTDSPL CTDSPL2 CTNND1 CTSB CTSC CTTNBP2 CTTNBP2NL CUL4A CUX1 CXCL16 CXXC1 CYB5B CYCS CYP1B1 CYP2R1 CYREN CYRIB CYTH1 DAAM1 DAB2IP DAG1 DAXX DBF4 DBF4B DBNDD1 DBNDD2 DBR1 DCAF7 DCK DCLRE1A DCLRE1B DCLRE1C DCP2 DCTN4 DCTN5 DCUN1D4 DDIAS DDX10 DDX11 DDX42 DDX6 DEGS1 DENND10 DENND4B DENND5B DEPDC1 DEPDC1B DGAT1 DGCR2 DGKZ DHCR7 DHFR DHFR2 DHRS13 DHX40 DIAPH1 DIAPH3 DICER1 DIPK1A DIPK2A DIXDC1 DKK1 DLG1 DLST DLX1 DMAC2 DNA2 DNAJB12 DNAJC1 DNAJC21 DNAJC24 DNAJC9 DNM1L DNMBP DOCK5 DOK5 DONSON DPF1 DSC2 DSCC1 DSN1 DTL DTX3L DTYMK DUSP3 DUSP7 DUT DYNC2I2 E2F1 E2F2 E2F3 E2F5 E2F7 E2F8 EBP ECE1 EEF2K EEIG1 EFCAB14 EFHD2 EFR3A EID1 EID2 EID2B EIF1 EIF1AX EIF2AK1 EIF2AK3 EIF2B1 EIF3A EIF4E2 EIF4EBP1 EIF4EBP2 EIF5 ELAVL1 ELK3 ELL2 ELMOD1 ELOVL3 ELP2 EMC9 EME1 EML5 EMP2 EMSY ENDOD1 ENTPD4 ENY2 EP300 EPAS1 EPHA4 EPM2AIP1 EPS15L1 EQTN ERBB2 ERBB3 ERCC1 ERCC6L ERGIC1 ERI1 ERICH1 ERLIN1 ERMP1 ESCO2 ESD ESPL1 ESRP1 ETS1 EVA1C EXOC4 EXOG EXOSC9 EZH2 F2R F2RL1 F8 F8A1 FAHD1 FAM111A FAM111B FAM120A FAM120AOS FAM133B FAM13B FAM149B1 FAM161A FAM167A FAM171A1 FAM204A FAM20B FAM20C FAM241A FAM3C FAM76A FAM76B FAM89B FANCA FANCB FANCC FANCD2 FANCE FANCG FANCI FANCL FAR2 FARP1 FASTKD2 FBRSL1 FBXL16 FBXL18 FBXL19 FBXL3 FBXO11 FBXO3 FBXO4 FBXO46 FBXO5 FBXW10B FCHO1 FEM1B FEN1 FERMT2 FGD1 FGD6 FGFR1 FGFR1OP2 FGFR3 FGFR4 FGFRL1 FHL1 FIGNL1 FKBP1B FKBP5 FKRP FLOT2 FN3KRP FNDC3B FOSL1 FOSL2 FOXA1 FOXF1 FOXJ2 FOXM1 FOXN2 FOXN3 FOXP1 FOXP4 FOXRED2 FRAS1 FRG1 FRMD8 FRYL FSCN1 FUBP1 FUS FUT1 FUT8 FYN FZD1 FZD5 FZD7 FZR1 GABPA GALNT1 GALNT14 GALNT7 GART GAS2L1 GAS2L3 GATA2 GBA3 GCH1 GCNT1 GEMIN4 GEN1 GET3 GGA2 GGCT GGCX GGH GINM1 GINS1 GINS2 GINS3 GJB2 GJC1 GKAP1 GLCE GLG1 GLIS2 GLMP GLRX5 GLUL GMEB1 GMFB GMNN GNA11 GNA12 GNA13 GNAI1 GNAI2 GNAQ GNAS GNB5 GNL1 GNPDA1 GNPTAB GOLIM4 GOLPH3L GORASP2 GPALPP1 GPATCH11 GPATCH2L GPC1 GPR137C GPR161 GPRIN1 GPSM2 GPX8 GRK3 GRK6 GRN GRSF1 GSE1 GTF2F1 GTF2H1 GTF2IRD1 GTF3C3 GTF3C4 GTSE1 GXYLT1 H1-0 H1-10 H1-2 H1-4 H2AC14 H2AC18 H2AJ H2AX H2AZ2 H2BC14 H4C3 H4C4 HACE1 HAPSTR1 HASPIN HAUS1 HAUS4 HAUS5 HAUS6 HAUS8 HBP1 HCFC1 HDAC1 HDLBP HEATR6 HEBP1 HECTD1 HECTD2 HECTD3 HELLS HGS HIPK2 HIRA HJURP HLA-E HMBS HMCES HMGB2 HMGB3 HMGCS1 HMGN4 HMGN5 HMMR HNF4G HNRNPA0 HNRNPA1L2 HNRNPA2B1 HNRNPA3 HNRNPC HNRNPD HNRNPDL HNRNPH1 HNRNPH2 HNRNPM HNRNPR HNRNPU HNRNPUL2 HOXA13 HOXB8 HP1BP3 HPS3 HPSE HS2ST1 HS6ST1 HSBP1 HSD17B10 HSD17B11 HSD17B12 HSD17B6 HSPA13 HSPA14 HSPA1B HTR7 HYLS1 ICA1L ICMT ID1 ID3 ID4 IDH3A IDI1 IER5L IFIT5 IFNLR1 IFRD2 IFT25 IGSF3 IL17RB IL6R IL6ST ILF3 ILKAP ILRUN IMMP1L IMPA2 IMPDH1 INCENP INF2 ING3 INO80D INPP5K INSR INTS6 INTS7 IPO9 IQGAP3 IRS1 IRX3 IRX4 ISY1 ISYNA1 ITGA3 ITGA6 ITGB3BP ITGB8 ITK ITPK1 ITPRID2 JADE2 JADE3 JCAD JDP2 JOSD2 JPH1 JPT1 JRK KANK2 KANSL1 KATNB1 KBTBD11 KBTBD4 KCMF1 KCNK5 KCNS3 KCTD12 KCTD15 KCTD6 KDELR2 KDM2A KDM6A KDM7A KDSR KIAA1143 KIF11 KIF14 KIF15 KIF18B KIF22 KIF23 KIF2C KIFC1 KISS1R KLC2 KLF10 KLF11 KLF4 KLHDC3 KLHL23 KMT2A KMT5B KNL1 KNSTRN KNTC1 KPNA3 KPNB1 KRI1 L3MBTL3 LAMC1 LARP1B LCLAT1 LETM2 LGALS14 LGR4 LHFPL2 LHX2 LIG1 LIMCH1 LIMD1 LIMK1 LIMK2 LIN54 LIPE LITAF LLGL1 LLPH LMAN1 LMNB1 LMNB2 LMO4 LNPEP LNPK LNX1 LOC389831 LONRF1 LPAR1 LPCAT1 LPCAT3 LPGAT1 LPIN2 LRFN1 LRIG3 LRP11 LRP12 LRP3 LRP4 LRPPRC LRR1 LRRC37A LRRC37A2 LRRC40 LRRC8A LRRC8C LRRC8D LSM2 LTN1 LUC7L3 LYPLAL1 LYSET LYSMD4 LZTS2 MACIR MACROH2A2 MAD2L2 MAF1 MAGT1 MAML1 MAN2A1 MAN2A2 MAN2C1 MANEA MANEAL MAOA MAP1S MAP2K1 MAP2K7 MAP3K11 MAP3K20 MAP3K4 MAP3K5 MAP3K7 MAP4 MAP4K4 MAPK1 MAPK13 MAPK1IP1L MAPRE2 MAPT MARCHF6 MARCHF8 MARCKS MARK1 MARVELD1 MARVELD3 MASP2 MASTL MATR3 MBD3 MBD5 MBNL1 MBOAT2 MCEE MCFD2 MCM10 MCM2 MCM3 MCM4 MCM5 MCM6 MCM7 MCM8 MCM9 MCMBP MCOLN3 MCPH1 MCUB MDFIC MDM4 MECOM MECP2 MED13 MED16 MED19 MED8 MEGF9 MELK MESD MET METAP1 METAP2 METTL1 METTL9 MEX3C MFAP2 MFAP3L MFN2 MGAT2 MGAT4A MGME1 MIA3 MID1 MIDEAS MIEF1 MIGA1 MIGA2 MIOS MIS12 MIS18BP1 MKI67 MKX MLLT1 MLLT6 MMD MMP15 MMRN2 MND1 MNX1 MOAP1 MOV10 MPHOSPH9 MPP1 MPP2 MPPE1 MPV17L2 MRPL10 MRPL35 MRPS14 MRPS2 MRPS25 MRPS6 MRS2 MSANTD2 MSH2 MSH6 MSRB3 MSTO1 MT-ND6 MTA2 MTAP MTCL1 MTCL2 MTDH MTFR2 MTHFD2L MTMR12 MTMR4 MTMR6 MTMR9 MTSS1 MVD MYB MYBL1 MYBL2 MYH11 MYH9 MYLK3 MYO19 MYO1C MYO1D MYO1G MYO5A MYO9B MYRF N4BP1 N4BP2 NAA50 NAA60 NAALADL2 NAB1 NACC1 NADK NAF1 NAGPA NALF2 NAMPT NANP NAP1L1 NAP1L5 NAPEPLD NAPG NASP NAV1 NAV2 NBL1 NCAPD2 NCAPD3 NCAPG NCAPG2 NCAPH NCAPH2 NCOA1 NCOR2 NDC1 NDC80 NDE1 NDST1 NDUFA10 NDUFA6 NEDD4 NEIL3 NEK1 NEK3 NELFB NEMP1 NENF NET1 NETO2 NEURL1 NEURL1B NF1 NF2 NFAT5 NFATC2IP NFATC3 NFE2L1 NFIA NFIB NFIC NFIX NFYC NHLRC2 NHLRC3 NIBAN1 NKIRAS2 NKTR NLGN2 NLN NLRX1 NME4 NME7 NMT1 NMT2 NOL10 NOTCH1 NOTCH2 NOTCH3 NOXO1 NPNT NQO1 NR2F1 NR2F6 NR4A2 NRF1 NRGN NRTN NSA2 NSD1 NSD2 NSD3 NSL1 NSMCE4A NT5C NT5C2 NTAQ1 NUCB2 NUCKS1 NUDT1 NUFIP1 NUMA1 NUP153 NUP160 NUP210 NUP214 NUP43 NUP50 NUP62 NUP98 NUSAP1 NUTF2 NXT1 OAF OBI1 OLFM1 OPN1SW ORC1 ORC6 OSBP OSBPL1A OSBPL6 OTULINL OXSR1 PA2G4 PABIR2 PABIR3 PABPC1 PABPC1L2A PACS1 PAFAH1B1 PAFAH1B2 PAGR1 PAK4 PAK6 PALLD PAN3 PANX1 PARM1 PARP16 PATJ PATL1 PAXIP1 PBX2 PCBP2 PCGF2 PCGF5 PCIF1 PCK2 PCLAF PCNX1 PCOLCE2 PCSK5 PCYOX1 PDCD4 PDCL PDE4B PDE4DIP PDE5A PDE7A PDE8A PDGFRL PDPR PDS5B PDXK PEA15 PECR PEDS1 PEF1 PEG10 PER2 PEX10 PEX13 PFN2 PGAP4 PGM3 PGRMC2 PHACTR4 PHB1 PHF10 PHF13 PHF19 PHF20L1 PHF3 PHF6 PHGDH PHLDB2 PHLPP1 PI15 PIAS2 PIDD1 PIF1 PIGC PIGW PIGX PIK3CB PIK3R2 PIM1 PIMREG PINK1 PIP4K2B PIP4P2 PIP5K1A PIP5K1C PITHD1 PITPNB PKMYT1 PKN2 PKN3 PKNOX1 PKP4 PLA2G12A PLA2G15 PLAGL1 PLAGL2 PLCD3 PLCG1 PLCL2 PLD2 PLEK2 PLEKHA1 PLEKHA5 PLEKHH2 PLK1 PLK4 PLOD1 PLPBP PLPP5 PLPPR4 PLRG1 PMF1 PML PMM1 PMP22 PNISR PNN PNPLA8 POC1A PODXL POFUT3 POFUT4 POGK POGLUT3 POLA1 POLD1 POLD3 POLDIP2 POLE2 POLQ POLR2C POM121 POM121C POMGNT2 POP7 POPDC1 POU2F1 PPFIBP1 PPIA PPIG PPIL2 PPIP5K1 PPM1A PPM1B PPP1R11 PPP1R12A PPP1R12C PPP1R18 PPP1R1C PPP2R2C PPP2R3A PPP3R1 PPP4R2 PPP4R3B PRC1 PRDX6 PREB PRICKLE1 PRICKLE4 PRIM1 PRIMA1 PRKAA1 PRKAR2B PRKRA PRMT2IP PROSER1 PRPF4 PRPF40A PRR11 PRR4 PRRC2A PRRG4 PSAT1 PSIP1 PSMB2 PSMC3IP PSMD11 PSMD5 PSME3 PSMF1 PSRC1 PTBP2 PTCD3 PTGFRN PTMS PTP4A2 PURB PXDC1 PXK PXMP2 PXYLP1 PYGO2 QDPR R3HDM1 RAB12 RAB21 RAB23 RAB27A RAB29 RAB33B RABEP1 RABGGTB RABIF RAD1 RAD23B RAD51 RAD51AP1 RAD51D RAD54B RAD54L RAE1 RAI1 RALGPS1 RALGPS2 RANBP10 RANBP3 RANGRF RAP2A RAP2B RAPGEF2 RAPH1 RASSF1 RASSF8 RAVER1 RAVER2 RBBP4 RBBP5 RBBP7 RBL1 RBM12B RBM14 RBM15B RBM17 RBM3 RBM33 RBM38 RBM45 RBM8A RBPMS2 RBSN RCBTB2 RCHY1 RDH11 RDX RECQL4 REEP3 REV1 REXO2 RFC1 RFC2 RFC3 RFC4 RFC5 RFWD3 RFXAP RGMB RHNO1 RHOBTB3 RHOG RHOQ RIC8A RIC8B RIF1 RIN3 RIOX1 RIPK2 RLIG1 RMI1 RNASE4 RNASEH1 RNASEH2A RNF10 RNF114 RNF138 RNF141 RNF144A RNF168 RNF182 RNF216 RNF26 RNF31 RNF38 RNF4 RNF44 RNFT2 ROCK1 ROR1 ROR2 RPAP1 RPIA RPL10 RPL28 RPP25 RPP30 RPS15A RPS28 RPS6KA3 RRAGC RRAGD RRAS RREB1 RRM1 RRM2 RRP1B RRP36 RSBN1L RTF1 RTKN2 RTL6 RTL8A RTL8C RTN4 RTN4R RTTN RUFY3 RUMY4 RUNX3 RUSC1 RUSF1 RXYLT1 S100A2 SAC3D1 SACK1D SAMD1 SAMD12 SAMD4B SAMD5 SANBR SAP130 SAP30 SAP30BP SAP30L SAPCD2 SAR1A SASS6 SBDS SBF2 SCAF4 SCAMP2 SCAMP4 SCARA3 SCD5 SCG5 SCMH1 SCRIB SDAD1 SDC1 SDC3 SEC24D SEC61A1 SEH1L SEMA4B SEMA4D SEMA4F SEMA6B SENP1 SENP2 SENP6 SEPHS1 SEPTIN11 SERF2 SESTD1 SETD1A SFPQ SFXN1 SFXN2 SFXN3 SGK3 SGO1 SGPP1 SGTA SH3BP2 SH3D19 SH3GL1 SH3GLB1 SH3RF1 SHCBP1 SHMT2 SIAH1 SIAH2 SIK2 SIM2 SIPA1 SIPA1L1 SIPA1L2 SIRPA SIRT1 SIVA1 SKA1 SKA2 SKA3 SLC10A3 SLC13A4 SLC16A4 SLC1A4 SLC25A22 SLC25A27 SLC25A28 SLC25A29 SLC25A36 SLC25A40 SLC25A44 SLC25A51 SLC26A2 SLC27A4 SLC29A1 SLC2A4RG SLC30A6 SLC30A9 SLC35A4 SLC35D1 SLC35D2 SLC35F6 SLC37A3 SLC38A7 SLC39A14 SLC39A7 SLC43A2 SLC43A3 SLC44A1 SLC44A2 SLC48A1 SLC4A7 SLC61A1 SLC68A1 SLC7A1 SLC7A11 SLC7A5 SLF1 SLF2 SLFN5 SMAD1 SMAD4 SMARCC2 SMC3 SMC4 SMC6 SMCO4 SMIM7 SNAPC2 SND1 SNRNP200 SNTB2 SNX12 SNX5 SNX9 SOBP SOD2 SP1 SP2 SP3 SP4 SPC24 SPC25 SPCS2 SPCS3 SPG21 SPIN3 SPIN4 SPINT1 SPOUT1 SPP1 SPRY1 SPRYD4 SPSB1 SPTBN1 SPTBN2 SRCAP SREBF2 SREK1 SRGAP2 SRGAP2C SRM SRP54 SRP72 SRPRA SRR SRSF1 SRSF10 SRSF11 SRSF4 SRSF7 SSBP3 SSH2 SSX2IP ST3GAL2 ST3GAL6 ST6GAL1 ST7 STAG1 STARD7 STAU2 STC2 STEAP1 STEAP2 STIL STING1 STK17B STK25 STK35 STK38L STK39 STK4 STMN1 STOX1 STRAP STRBP STRIP2 STX17 SUCLG1 SUN2 SUPT7L SURF4 SUV39H1 SUV39H2 SUZ12 SVIP SYNC SYNCRIP SYNE2 SYNGR2 SYNJ2BP SYT1 SYT13 SYT15 SYVN1 SZRD1 TAB2 TAF15 TAF1C TAF4B TAF5 TAF9B TAGLN TAGLN2 TANC2 TAPBP TAPT1 TAS2R14 TATDN2 TAX1BP3 TBC1D10A TBC1D12 TBC1D13 TBC1D16 TBC1D2 TBC1D22A TBC1D24 TBC1D2B TBC1D30 TBC1D5 TBCD TCAF1 TCERG1 TCF19 TCF20 TCF3 TEAD2 TEAD3 TENT4A TES TESK1 TEX9 TFAP2A TFCP2L1 TFDP2 TFIP11 TGFBRAP1 TGIF2 TGOLN2 THAP11 THAP12 THAP5 THEM6 THOC1 THRAP3 TIAL1 TICRR TIFA TIMELESS TIMM8A TINF2 TK1 TLCD4 TLE1 TM9SF3 TMED10 TMED5 TMED8 TMEFF1 TMEM106C TMEM109 TMEM140 TMEM150C TMEM167A TMEM170B TMEM181 TMEM184B TMEM185B TMEM200A TMEM200B TMEM201 TMEM209 TMEM214 TMEM243 TMEM245 TMEM248 TMEM250 TMEM33 TMEM50A TMEM70 TMEM97 TMPO TMSB15A TMTC2 TMTC3 TMUB1 TMX4 TNFAIP8 TNIP2 TNPO1 TOB2 TOE1 TONSL TOP2A TOP3A TOP6BL TOPBP1 TOPORS TOR1AIP1 TOX2 TP53I11 TP53I13 TP53INP2 TP73 TPBG TPD52 TPI1 TPP1 TPPP TRA2A TRAM2 TRIB3 TRIM11 TRIM13 TRIM14 TRIM45 TRIM59 TRIM69 TRIM7 TRIM9 TRNT1 TROAP TRPC1 TRPC4AP TSEN15 TSFM TSKU TSLIG3A TSN TSPAN12 TSPAN14 TTC19 TTC7B TTF2 TTI1 TTK TTL TTLL4 TUBA1B TUBA3D TUBA4A TUBB TUBD1 TUBGCP3 TUFT1 TUG1 TUT4 TWIST1 TXNDC15 TXNDC16 TYMS TYRO3 TYRP1 UACA UBALD2 UBE2C UBE2I UBE2J1 UBE2K UBE2L3 UBE2V2 UBN1 UBP1 UBQLN2 UBR7 UBXN2B UGGT2 UGT8 UHRF1 UHRF2 ULBP2 ULK1 UNC45A UNG UPP1 UQCC6 UROD UROS USP1 USP13 USP24 USP25 USP3 USP31 USP36 USP38 USP39 USP7 UTRN VAC14 VAMP2 VANGL1 VAPA VASH2 VAV2 VBP1 VCAN VCF1 VCL VEGFB VEPH1 VEZT VIRMA VKORC1L1 VOPP1 VPS26C VPS37B VPS4A VSIG10 VTI1B WAC WASF1 WBP11 WDFY3 WDHD1 WDR33 WDR6 WDR76 WDR83OS WEE1 WIPF2 WIPI2 WIZ WNT9A WRAP53 WRN WSB2 WTAP WWC3 XBP1 XK XPO1 XPO5 XPO7 XRCC3 XRN1 XYLT2 YARS1 YEATS2 YKT6 YTHDC1 YWHAH YY1 YY1AP1 ZBED3 ZBED5 ZBED8 ZBTB2 ZBTB20 ZBTB24 ZBTB44 ZBTB46 ZC2HC1A ZCCHC17 ZDHHC12 ZDHHC13 ZDHHC16 ZDHHC18 ZDHHC3 ZDHHC8 ZFHX3 ZFP1 ZFP14 ZFR ZFX ZGRF1 ZHX2 ZMYM4 ZMYND11 ZNF100 ZNF114 ZNF117 ZNF138 ZNF142 ZNF165 ZNF180 ZNF213 ZNF22 ZNF232 ZNF273 ZNF281 ZNF33A ZNF34 ZNF362 ZNF367 ZNF395 ZNF431 ZNF445 ZNF544 ZNF551 ZNF555 ZNF580 ZNF614 ZNF638 ZNF672 ZNF684 ZNF689 ZNF7 ZNF700 ZNF711 ZNF738 ZNF763 ZNF777 ZNF780B ZNF789 ZNF83 ZNF85 ZNRF1 ZNRF2 ZRANB3 ZWILCH
Column: pgen.1002363.s006.xls-HCT116_Down-regulated_genes-Unnamed_2

Paper: PMC3213160 (part 1 of 2)
